Paper: PMC6549139
Source: Rummagene, which extracts columns of genes from supplementary tables. Genes are given as human symbols even where the study used another organism, and not in the table's order.

Column: LSA-2019-00304_SdataFS5a.xlsx-Fig_S5A-Unnamed_7
Genes (5): MMP1 MMP13 MMP3 MMP8 MMP9

Column: LSA-2019-00304_TableS1.xlsx-Supplementary_Table_1a-Unnamed_3; LSA-2019-00304_TableS1.xlsx-Supplementary_Table_1b-Unnamed_3; LSA-2019-00304_TableS1.xlsx-Supplementary_Table_1c-Unnamed_3; LSA-2019-00304_TableS1.xlsx-Supplementary_Table_1d-Unnamed_3
Genes (606): AARS1 ACAT2 ACLY ACP1 ACTG1 ACTN1 ACTN4 ACTR2 ACTR3 ADAM17 ADI1 ADPRS ADSS2 AGA AGRN AHCY AHNAK AHSA1 AIP AK2 ALCAM ALDH9A1 ALDOA ALDOC ANP32A ANP32B ANXA5 ANXA6 AP1B1 APEH APLP2 APOB APP APRT ARCN1 ARF4 ARHGDIA ARPC4 ATIC ATP1A1 ATP5F1A ATP5F1B ATP6AP1 ATP6V1A ATP6V1B2 B2M B4GALT1 BAG3 BANF1 BASP1 BTF3 BUB3 C1QBP CAD CALML5 CALR CALU CAND1 CANT1 CAP1 CAPG CAPRIN1 CAPZA1 CAPZB CAST CAT CBR1 CBX3 CBX5 CCDC124 CCT2 CCT3 CCT4 CCT5 CCT6A CCT7 CCT8 CD44 CDC37 CDV3 CFH CFL1 CHMP1A CHMP5 CLIC1 CLIC4 CLSTN1 CLSTN3 CLTA CLTB CLTC CLU CMPK1 CNDP2 CNPY2 COL12A1 COL1A1 COL1A2 COL6A1 COPA COPB2 COPE COPG1 COPS3 COPS4 CORO1B CORO1C COTL1 CPE CPNE1 CRK CRKL CSDE1 CSE1L CSTA CSTB CSTF1 CSTF2 CTSD CTSL CTTN CUTA CYRIB DAG1 DARS1 DBN1 DBNL DCD DCTN2 DDAH1 DDB1 DDX17 DDX39B DKK1 DNAJB1 DNAJB11 DNAJC9 DNASE2 DPP3 DPYSL2 DSP DUT DYNC1H1 DYNC1I2 EEF1B2 EEF1D EEF1G EEF2 EFEMP1 EFHD2 EFTUD2 EIF2S1 EIF3A EIF3B EIF3F EIF3G EIF3I EIF3J EIF3L EIF4A1 EIF4A3 EIF4B EIF4H EIF6 ELOB ELOC ENO1 ENO2 EPB41L2 ERH ERP29 ERP44 ETF1 EZR FAM3C FASN FDPS FKBP3 FKBP4 FLNA FLNB FN1 FSCN1 FTH1 FUBP1 FUS FXR1 G3BP1 G6PD GAA GALNT7 GANAB GAPDH GART GBE1 GDI1 GDI2 GET3 GFPT1 GGCT GGH GLA GLG1 GLO1 GLOD4 GMPS GNS GOLM1 GOT1 GOT2 GPI GRB2 GRPEL1 GSN GSR GSS GSTO1 H1-2 HARS1 HDGF HEXA HEXB HLA-A HMGB1 HMGB2 HNRNPA2B1 HNRNPA3 HNRNPAB HNRNPC HNRNPD HNRNPDL HNRNPF HNRNPH1 HNRNPH2 HNRNPH3 HNRNPK HNRNPL HNRNPM HNRNPR HNRNPU HPRT1 HSBP1 HSP90AA1 HSP90AB1 HSP90B1 HSPA1L HSPA4 HSPA4L HSPA5 HSPA8 HSPA9 HSPB1 HSPD1 HSPG2 HSPH1 HUWE1 HYOU1 IDH1 IGF2R IGFBP3 IGFBPL1 IL1RAP ILF3 IMPDH2 IPO5 IQGAP1 IRGQ JPT1 KARS1 KHDRBS1 KHSRP KIF5B KPNB1 KRT18 KRT2 L1CAM LAMA5 LAMB1 LAMB2 LAMC1 LAP3 LASP1 LDHA LGALS1 LGALS3 LGALS3BP LMAN2 LMNA LMNB1 LMNB2 LRP1 LRRFIP1 LSM3 LSM5 LSM8 LSR LUC7L2 MAP4 MAPK1 MAPRE1 MARCKS MARCKSL1 MAT2A MAT2B MATR3 MCM2 MCM3 MCM6 MCM7 MDH1 MDH2 MESD METAP2 MMP1 MSN MTHFD1 MVP MYG1 MYH9 MYL6 NACA NAMPT NAP1L1 NAP1L4 NASP NECTIN2 NEO1 NHERF1 NIBAN2 NONO NPEPPS NPM1 NRP1 NSFL1C NUCB1 NUCB2 NUCLEOLIN NUDC NUDCD1 NUDT5 NUTF2 OTUB1 P4HB PA2G4 PABPN1 PACSIN2 PAFAH1B1 PAFAH1B3 PARK7 PBDC1 PCBD1 PCBP1 PCBP2 PCMT1 PCNA PDCD5 PDCD6IP PDIA3 PDIA4 PDIA6 PDLIM1 PDXK PEA15 PEBP1 PFAS PFDN2 PFDN5 PFDN6 PFN1 PGD PGK1 PGLS PGM2 PGM3 PHPT1 PKM PLEC PLOD1 PLOD3 PNP POLR1C PPA1 PPIA PPM1G PPP1CA PPP1R12A PPP1R14B PPP2R1A PPP5C PRCP PRDX1 PRDX2 PRDX3 PRDX4 PRDX5 PRDX6 PREP PRKAR1A PRKAR2A PRKCSH PRMT1 PRMT5 PRPF19 PSAP PSMA1 PSMA2 PSMA3 PSMA4 PSMA5 PSMA6 PSMA7 PSMB1 PSMB2 PSMB3 PSMB4 PSMB6 PSMB7 PSMC1 PSMC2 PSMC3 PSMC4 PSMC5 PSMC6 PSMD11 PSMD13 PSMD14 PSMD2 PSMD4 PSMD6 PSMD9 PSME1 PSME2 PSME3 PSPC1 PTBP1 PTGES3 PTK7 PTMA PTPN11 PTPRF PTPRK PVR PXDN PYGB QSOX1 RABIF RACK1 RAD23B RAE1 RAN RANBP1 RARS1 RBBP7 RBM3 RBM8A RCN3 RDX REXO2 RNASET2 RNH1 RPA3 RPL10A RPL12 RPL13 RPL15 RPL19 RPL21 RPL23A RPL3 RPL4 RPL5 RPL6 RPLP1 RPLP2 RPRD1B RPS11 RPS12 RPS2 RPS20 RPS21 RPS25 RPS3 RPS3A RPS5 RPS6 RPS7 RPS8 RPSA RRBP1 RTCB RTRAF RUVBL1 RUVBL2 S100A11 S100A13 S100A6 SAFB SARNP SART3 SCRN1 SDC4 SDCBP SDF4 SEMA4B SEPTIN11 SEPTIN9 SERBP1 SERPINB6 SERPINE1 SERPINH1 SF1 SF3A1 SF3A3 SF3B2 SF3B3 SFN SFPQ SKP1 SLC3A2 SMS SND1 SNRNP70 SNRPD1 SNRPD3 SNX6 SOD1 SOD2 SPTAN1 SPTBN1 SRM SRSF1 SRSF2 SRSF3 SRSF6 SSB SSBP1 SSRP1 STC1 STIP1 STMN1 STRAP SUB1 SUMF2 SUPT16H SYNCRIP TAGLN2 TALDO1 TARS1 TBCA TBCB TCP1 TFG TFRC TGFBI TGOLN2 THBS1 THBS4 THOP1 TIMP1 TIMP2 TKT TLN1 TMPO TNC TPD52L2 TPI1 TPM1 TPM3 TPM4 TPR TPT1 TRIM28 TUBA1B TUBB TWF1 TXN TXNDC5 TXNL1 TXNRD1 UBA1 UBA2 UBE2K UBE2V1 UBXN1 UCHL3 UPF1 USP14 USP5 VARS1 VASN VCL VCP WDR1 WDR12 XRCC5 XRCC6 XRN2 YBX1 YWHAB YWHAE YWHAG YWHAH YWHAQ YWHAZ ZNF185 ZPR1

Column: LSA-2019-00304_TableS5.xlsx-Supplementary_Table_5-Unnamed_1
Genes (81): AKT1 AKT2 ARAF ATR AURKA AURKB BRAF CAMK2A CAMK4 CDK1 CDK10 CDK14 CDK15 CDK2 CDK3 CDK4 CDK5 CDK6 CDK7 CDK9 CDKL5 CHEK1 CHEK2 CHUK COQ8A CSNK1A1 CSNK1E CSNK2A1 DAPK2 DAPK3 DCLK1 IKBKB IKBKE MAP4K4 MAPK1 MAPK10 MAPK11 MAPK12 MAPK13 MAPK14 MAPK3 MAPK7 MAPK8 MAPK9 MAPKAPK2 MAPKAPK3 MTOR NPR1 NUAK1 PAK1 PIM1 PIM2 PIM3 PKN1 PRKAA1 PRKACA PRKCA PRKCB PRKCD PRKCE PRKCG PRKCH PRKCI PRKCQ PRKCZ PRKD1 PRKG1 PRKG2 PRKX RAF1 ROCK1 ROCK2 RPS6KA1 RPS6KA2 RPS6KA3 RPS6KA4 RPS6KA5 RPS6KB1 RPS6KB2 SGK2 TBK1

Column: LSA-2019-00304_TableS3.xlsx-Supplementary_Table_3-Unnamed_1
Genes (63): ABL1 ABL2 ALK AXL BLK BMX BTK CSF1R CSK EGFR EPHA1 EPHA2 EPHA3 EPHA4 EPHA8 ERBB2 ERBB3 ERBB4 FER FES FGFR1 FGFR2 FGFR3 FGFR4 FGR FLT1 FLT3 FLT4 FRK FYN HCK IGF1R INSR INSRR ITK JAK2 KDR KIT LCK LTK LYN MATK MERTK MET MST1R NTRK1 NTRK2 NTRK3 PDGFRA PDGFRB PTK2 PTK2B PTK6 RET RYK SRC SRMS SYK TEC TXK TYRO3 YES1 ZAP70
